Paper: PMC10694619
Gene lists read by software from the paper's tables and supplementary files (Rummagene). Names were converted to human gene symbols, whatever the organism studied; row order is not kept.

Column: mmc2.xlsx-Sheet1-Spreadsheet_1_Analysis_of_associations_between_biomarkers_and_histological_features_or_disease_spectrum_of_NAFLD_Related_to_Figure_1
Caption: the total samples, 874 proteins from 12 Olink panels were included for further analyses (**Data S1**)  Data S1. Analysis of associations between biomarkers and histological features or disease spectrum of NAFLD, related to Figure 1
Genes (768): GPNMB, NCR1, FCGR3B, CCL20, IL27, WFDC2, OSM, ICAM3, LILRB5, YES1, APP, OMG, CES1, SKAP1, SIGLEC7, SPP1, CCL18, VAMP5, CD69, CPE, IL36R, DSC2, CCL23, CBL, SCARA5, SRP14, REG1A, CDH6, HNMT, MAD1L1, IGFBPL1, NTF4, CCL19, GLB1, ROBO1, SIRPB1, PVALB, NBN, CDON, NCAN, FGR, ARSB, KLB, PODXL, ENTPD6, NBL1, DPEP1, GKN1, SIRT2, PCOLCE, ANPEP, FOLR1, CHI3L1, LIFR, EDA2R, LILRB2, CD70, PILRB, DPP7, MEGF9, BCAM, NECTIN4, ITGA5, FGFBP1, LAIR1, CCN1, CLEC6A, CXCL9, SPINT1, CCL5, FUT8, FLRT2, FAM3C, ITM2A, CHRDL2, MSLN, PRSS2, TNFRSF11B, CXCL5, AXL, PRSS8, CD164, PFKM, CLEC5A, NRP2, CLSTN1, TNFRSF1B, DFFA, PI3, STC1, CSF2RA, SLITRK6, ENG, DEFA1, CD244, SPINK5, RBKS, ARSA, RSPO3, PRDX5, GAL, HMOX2, TNFSF14, SIT1, SNCG, UMOD, EPHB6, BANK1, CLEC4D, CLEC4A, LYN, MATN3, ERBB4, PSG1, ANGPTL3, LAIR2, BACH1, TPP1, UNC5C, SERPINB8, ITGB1, ALCAM, ENPP7, ANG, TNFRSF4, LYVE1, IL6, CLEC14A, SIGLEC1, GZMH, IRAK1, CXCL1, APEX1, REN, CNTN2, BOC, FGFR2, CTSD, SCARF2, SERPINA5, SERPINA12, PODXL2, RELT, LAMP3, ICAM2, CDH5, CRIP2, COL1A1, AXIN1, LY75, SLITRK2, SLAMF1, GGT5, ABL1, IL10RB, GALNT10, TFPI2, CLMP, CD300LF, CXCL10, CA2, PAG1, CD99L2, ALDH1A1, VIM, CD200, CXCL13, TACSTD2, SPINK1, SMPD1, FCAR, TEK, SCAMP3, RGMB, PDGFRB, CDH15, EZR, CD84, BTN3A2, CST3, SULT2A1, CCL27, PLXNB2, GFRA2, GFRA3, CR2, PRSS27, CTSV, VCAM1, EDAR, LRIG1, TNFRSF13B, CXCL16, ADM, TIMD4, MMP3, MFAP5, PRELP, CEACAM1, PRDX1, CXCL6, CA4, OMD, CDHR5, HSD11B1, APLP1, CKAP4, GP1BA, ANGPT1, CLEC11A, EGFR, IL15, MIF, EIF4B, EIF4G1, CLEC4G, FURIN, PTPRF, CD274, CD48, TNFSF11, LAG3, GZMB, CDH2, ESM1, PPP1R2, GLO1, RARRES2, SNAP29, ENAH, KLK10, DCN, CD300LG, PRTG, SSC4D, FCRL1, TNFSF13B, SEZ6L2, CTSL, CCL11, CA12, HAVCR2, CCL3, ITGB6, IL1R2, SEMA7A, ERBB2, IL13RA1, CRHBP, RGMA, SORCS2, DPP6, TREML2, TYMP, LRP11, TNFRSF9, P4HB, TNFRSF11A, EPHA2, CCL28, AZU1, IGFBP6, EFEMP1, CCL15, LTBR, MILR1, APBB1IP, HS6ST1, MCFD2, CA14, CD6, FETUB, TNFSF13, HAO1, FGF19, ADAM15, MEPE, STX8, CTSC, CCL17, CDKN1A, SOST, CD93, CD300C, PRTN3, PPP3R1, CASP3, LRP1, MERTK, EREG, RNASE3, NPM1, KLK6, ADGRE2, QPCT, TXNDC5, TSHB, COCH, CA1, CNDP1, TNFRSF1A, CLUL1, CLEC1A, MEP1B, CDH3, LAYN, TNFRSF21, NMNAT1, DNAJB1, DRAXIN, CSTB, ARHGEF12, WIF1, WFIKKN2, CEACAM8, MMP9, IDUA, CD59, GUSB, PPIB, TUBGCP5, DPP10, SEMA4C, TCN2, NOMO1, TGFBR3, LEP, S100A11, ADAMTS13, CCL8, DKKL1, DNER, FAS, FOLR2, CLEC1B, CD207, SFRP1, ATG4A, SPINT2, CFHR5, AGRP, LAT, B4GAT1, CD302, TGM2, PDGFRA, TNFRSF19, KITLG, FABP2, ANXA1, PDGFC, SCGB3A2, AMIGO2, TIMP1, C2, NECTIN2, CRISP2, FKBP5, SIGLEC6, VSTM1, SERPINA9, CDSN, ADA, CPA2, TCL1A, XCL1, SERPINA7, IRF9, TNC, PAMR1, MIA, PON2, SULT1A1, ENPP2, EGFL7, SORT1, LY9, CLSTN3, KYAT1, MB, CCL2, ESAM, TOP2B, FOXO1, FUCA1, CSF1, DAG1, VEGFD, INHBC, FSTL3, BCL2L11, TGFBR2, BCAN, IGFBP7, SEMA3F, SMOC2, CLEC4C, CXADR, LGALS7, SUMF2, MSR1, CRNN, TNFRSF10C, PDCD1LG2, HAVCR1, TMSB10, CD4, MASP1, CD200R1, TIMP4, SDC4, ADGRG2, MYOC, NTRK3, CD58, PCDH17, ANGPTL1, COL18A1, PILRA, PLA2G10, IL17A, RASSF2, CXCL11, AKT1S1, PGLYRP1, CRKL, MSMB, NFKBIE, FAM3B, FCRL5, RARRES1, B4GALT1, GDF15, NGF, NPTXR, CCL25, PIK3AP1, FLT4, IL7, REG4, MPO, SOD2, XPNPEP2, PPY, GZMA, CX3CL1, HS3ST3B1, CD177, PVR, CADM3, ACE2, DSG4, COL4A1, ITGA6, PTX3, CNTN4, DDR1, ASGR1, SLAMF8, CDCP1, SIGLEC10, WWP2, CPM, CD33, LYPD3, PAM, EPO, HGF, CA9, HMOX1, LPL, PLXDC1, CCDC80, DLL1, PTPRS, THOP1, CNTNAP2, PGF, S100A12, TXLNA, CES2, QDPR, TFPI, TMPRSS15, GCNT1, CANT1, ERBB3, IL10RA, LTA, WFIKKN1, TBCB, IL16, SCGB3A1, TRAF2, SCGB1A1, GALNT2, CDNF, ICOSLG, MVK, GRN, PEBP1, FABP4, SERPINB6, ST6GAL1, NAAA, ABHD14B, PRKRA, IL18, GP6, PEAR1, TNXB, CA3, MOG, CCL14, NPDC1, DKK3, MATN2, CTRC, LRRN1, MBL2, CD83, VCAN, TLR3, CTSH, TFF3, SRC, TFF2, FOLR3, PLIN1, CHL1, CLEC7A, NEFL, TINAGL1, CCL21, SELP, IL7R, IL17RA, TF, ROBO2, DDC, KYNU, CTSF, ACP6, CPA1, S100A4, CAPG, PTPN1, TYRO3, IL6R, MAP4K5, CCL7, SPARCL1, DDAH1, APOM, IGFBP3, RIGI, SPON2, NTRK2, VEGFA, TRIM21, IL17RB, ANGPT2, METRNL, OSMR, MMP7, BAMBI, MET, RSPO1, GNLY, ENTPD5, CD40LG, KIRREL2, CNTN1, CTSO, ANGPTL7, SPARC, TNFSF12, FAP, ROR1, C1QTNF1, ENO2, LCN2, TRRAP, CD40, CRELD2, ITGB2, COLEC12, MMP10, CCL13, CRTAC1, PROC, SMOC1, LGMN, CXCL8, FCN2, KAZALD1, TPSAB1, GPC1, CDH1, VASN, SDC1, ASAH2, CRTAM, IGF1R, IGSF3, LILRA5, HEXIM1, LILRB4, CLEC10A, HCLS1, SPOCK1, STAMBP, NCAM1, THBS4, SELE, AMBP, TMPRSS5, PRDX6, SELPLG, XG, PECAM1, EPHB4, TREM1, CTSS, FRZB, FASLG, PLAUR, PLXNB3, DSG3, SCARB2, PON3, NRP1, TNFSF10, CD5, IRAG2, CD1C, CA6, RETN, MARCO, NADK, PROK1, CCL24, CD63, MAEA, TNFRSF10B, CD27, OPTC, EGF, DLK1, PMVK, TGFBI, THPO, AMN, IL10, AOC3, FCER2, CD38, GAS6, PLA2G7, IFNGR1, TNFRSF12A, NPPC, CST6, CD46, PLXNA4, DPP4, MESD, CD160, KRT19, IGFBP1, CA13, CPXM1, CDH17, ST3GAL1, MFGE8, FBP1, CALCA, VSIG2, CPB1, MANF, FCRLB, HAGH, SEZ6L, AREG, NID2, KIT, BST2, LAMA4, PSME1, CST5, NOTCH1, PLXNB1, COMP, TNFRSF14, TNFRSF10A, ITGB5, CD163, F11, SH2D1A, THBS2, HSPG2, CD209, DCTN1, ICAM1, ZBTB17, DCBLD2, IL1RN, NID1, MMP12, TNR, TNFRSF6B, EFNA4, CRADD, TIE1, SCARF1, KLK11, PCSK9, CNTN5, PRCP, WNT9A, FCGR2A, MAP2K6, MDGA1, NCF2, CTSZ, ANGPTL4, LHB, JAM2, VWC2, BID, PTS, IL1R1, KLK13, RET, PARK7, LEPR, CGA, VSIG4, IGF2R, BLVRB, PHOSPHO1, CD109, CD2AP, CLSTN2, CD79B, RTN4R, MRC2, KLRD1, LILRB1, IFNLR1, TGFA, F7, ACAN, CCL4, IL12B, NUCB2, BAG6, FCRL6, ACVRL1, CD8A, SAA4, MMP2, ITGAV, SELL, DEFB4A, CCL16, IKBKG, MGMT
